Paper: PMC10787618
Source: Rummagene, which extracts columns of genes from supplementary tables. Genes are given as human symbols even where the study used another organism, and not in the table's order.

Column: bb-2023-9498.nxml-Table_S4-Gene
Genes (10): HLA-DQB1, RPRM, TKT, CGN, ECHDC3, FSCN1, GABARAPL1, ANXA3, IFITM3, CIDEA

Column: bb-2023-9498.nxml-Table_S5-Gene
Genes (19): CNDP2, FCGBP, FSCN1, KCTD3, PSMC6, BCHE, ECHDC3, C19orf33, BNC1, TMEM14B, GNAI2, MPDZ, S100A11, CGN, ANXA3, RBP7, CIDEA, TKT, ADH1C
